Paper: PMC10354648
Source: Rummagene, which extracts columns of genes from supplementary tables. Genes are given as human symbols even where the study used another organism, and not in the table's order.

Column: fcell-11-1132905.pdf-6-Genes
Genes (8): PI3, PSMB7, RGS16, PCK1, PSMB5, GSTA1, SLPI, PSMB6

Column: fcell-11-1132905.pdf-7-Genes
Genes (18): NEU1, FGB, PLA2G2A, HPGD, PBLD, GSTA1, PRKCA, SIRT3, PGK1, SPARC, DCD, CDX2, EHF, S100A7, SLC11A2, FGG, FBP2, GLUL
